Paper: PMC10776601 (part 37 of 47)
Source: Rummagene, which extracts columns of genes from supplementary tables. Genes are given as human symbols even where the study used another organism, and not in the table's order.

Column: 41598_2024_51427_MOESM2_ESM.xlsx-16_shMfn1_TMZ_Jensen_Enrichr-Unnamed_66
Caption: DMSO and shMfn1 TMZ cells, respectively, detected in three replicates per condition (Supplementary Dataset **S1**)  Supplementary Dataset S1
Genes (78): ADH7, AGA, AGT, AP2A1, AP2B1, APOD, ARF1, ARPC2, ASS1, ATP6V1C1, ATP6V1H, BCL2L13, C2, CALD1, CCL5, CCT8, COPE, COPS4, COPS5, CYB5R3, EIF2S1, EIF5, FAT1, FIS1, GM2A, GNAS, GNB1, GNS, GOT1, GSTM2, HMOX1, HNRNPD, HNRNPL, HSPA8, HSPE1, HSPH1, IDH1, IMPA1, LDHB, LMNB1, MAPK1, MAPK3, MCM7, MRI1, MSN, NCSTN, NMT1, NSFL1C, P4HB, PA2G4, PCBP2, PFKM, PICALM, PPP5C, PPT1, PRDX3, PRDX6, PSAP, PSMA1, PTPN11, RAB10, RAC1, RPLP0, RPS21, S100A10, SERPINH1, SFN, SNX6, SORT1, SUGT1, SULF2, SYNGR1, TF, TIMP2, TXN, UCHL1, VPS26B, VPS28

Column: 41598_2024_51427_MOESM2_ESM.xlsx-16_shMfn1_TMZ_Jensen_Enrichr-Unnamed_67
Caption: DMSO and shMfn1 TMZ cells, respectively, detected in three replicates per condition (Supplementary Dataset **S1**)  Supplementary Dataset S1
Genes (77): AAK1, AGT, AIMP1, AP1M1, AP2A2, AP2B1, APOD, APOE, ARCN1, ARPC3, ATIC, ATP5PO, CCT2, CD9, CLTB, CRIP2, CYB5R3, EHD3, EIF4G1, EIF5, FASN, FLNA, FUCA1, FUS, GALK1, GLG1, GNS, GOT2, HMGB1, HMOX1, HNRNPC, HNRNPD, HNRNPK, HSPA2, HSPA8, HSPA9, IGF2R, L1CAM, LDHB, MAN2A1, MAP4, MAPK3, MCM3, MYH7B, NAA15, NPM1, NSFL1C, PAICS, PFKP, PGK1, PGK2, PPT1, PRDX2, PRDX3, PRDX6, PSAP, QSOX1, RCC2, RPS2, RPS20, RPS23, RPS26, RPS3, S100A11, SCPEP1, SDCBP, SET, SFN, SOD1, ST13, TBCA, TCN2, TF, TIMP1, UAP1L1, YKT6, YWHAB

Column: 41598_2024_51427_MOESM2_ESM.xlsx-16_shMfn1_TMZ_Jensen_Enrichr-Unnamed_68
Caption: DMSO and shMfn1 TMZ cells, respectively, detected in three replicates per condition (Supplementary Dataset **S1**)  Supplementary Dataset S1
Genes (67): ACO1, ADH5, AKR1B1, ALB, APOD, APOE, ATP6V1D, ATP6V1H, CADM1, CAPRIN1, CASP8, CPE, CS, CTSA, DNM1L, DUSP3, EHD1, EHD3, EIF2S2, ERP44, FASN, FLNA, GLG1, GNAS, HNRNPC, HSP90AA1, HSPA4, HSPA8, IDH2, IGF2R, LDHB, LGALS3BP, MAD2L1, MYH9, NEO1, NPLOC4, NPM1, PDLIM5, PICALM, PRDX2, PRDX4, PRDX5, PRDX6, PRPF19, RAB11B, RBM3, RCC2, RPL18, RPS25, RPS27A, SERPINH1, SGSH, SHMT2, SNF8, SOD1, SRM, ST13, SUGT1, SYNGR1, TF, TPP1, TUBB4B, TXN, UGGT1, VAPA, VAT1, XPO1

Column: 41598_2024_51427_MOESM2_ESM.xlsx-16_shMfn1_TMZ_Jensen_Enrichr-Unnamed_69
Caption: DMSO and shMfn1 TMZ cells, respectively, detected in three replicates per condition (Supplementary Dataset **S1**)  Supplementary Dataset S1
Genes (66): AAK1, ACAT2, ADH5, AGRN, ANGPT2, ANXA1, ANXA2, AP2B1, APEX1, ARSB, ASNS, ATP6V1C1, C2, CASP3, CLIC1, COL1A1, COPS5, CPE, CTNNB1, CTSD, CTSZ, CXCL1, CXCL10, DHX9, EHD1, EIF4G1, EIF6, FARSB, FAT1, FIS1, FUS, GBP2, GGH, GM2A, GNAS, GNB1, GPD1L, GSTM2, H3-3A, HMOX1, HSPD1, IGFBP7, LCP1, LDHA, MAN2B1, MAP4, MAPK1, MCAM, MDH1, MYH10, NCSTN, NMT1, PA2G4, PFAS, PPP5C, PRDX1, PRDX2, PRDX5, RAB10, RPS26, RPS27A, SDF4, SNF8, SOD1, UCHL1, YKT6

Column: 41598_2024_51427_MOESM2_ESM.xlsx-16_shMfn1_TMZ_Jensen_Enrichr-Unnamed_70
Caption: DMSO and shMfn1 TMZ cells, respectively, detected in three replicates per condition (Supplementary Dataset **S1**)  Supplementary Dataset S1
Genes (70): AAK1, ALB, ANXA6, AP1G1, API5, APOE, ATP6AP1, BAG6, C2, CALU, CASP8, CCT7, CLTC, COPS7A, CP, CS, CTSB, CYCS, DYNLRB1, EEF2, EHD3, EIF4E, FASN, FN1, GPI, GPNMB, GRB2, HARS2, HMGB1, HNRNPK, HSPA4, HSPA8, IDH1, IGFBP7, ITPA, LASP1, LDHA, LDLR, MAPK3, MAPRE1, MDH2, MYH10, NCSTN, NMT1, NUCB1, PFKL, PFKM, PGK2, PICALM, PLTP, PPT2, PRDX3, PRDX5, PRDX6, PSMC6, QSOX1, RAB10, RPS28, RPS3A, SELENBP1, SERPINH1, SFN, SNF8, SNX5, TF, TPD52L2, TPI1, TXNDC5, XRCC5, YWHAE

Column: 41598_2024_51427_MOESM2_ESM.xlsx-16_shMfn1_TMZ_Jensen_Enrichr-Unnamed_71
Caption: DMSO and shMfn1 TMZ cells, respectively, detected in three replicates per condition (Supplementary Dataset **S1**)  Supplementary Dataset S1
Genes (66): ACTL6A, ALB, APEX1, APOE, ARHGAP1, ATP6AP2, BAX, CALR, CALU, CCT5, CD9, CDK2, COL1A1, COPG2, CP, CYB5A, DYNC1H1, EHD1, EHD4, ELAVL1, ERC1, FLNC, GNAS, GNB2, GOT2, H4C1, HINT1, HMOX1, HNRNPD, HSP90AA1, HSPA4, HSPH1, HYAL1, IGF2R, ITGB1, LDHA, LDHB, LGMN, MAN2A1, MAP4, MARCKS, MYH10, NCSTN, PA2G4, PAFAH1B1, PFAS, PICALM, PLTP, PPP5C, PRDX2, PRDX3, RAB11B, RCC2, RDX, SAE1, SDCBP, SFPQ, SNCA, SNF8, SNX5, SNX6, TF, TIMP2, TPD52L2, VPS26A, WASF2

Column: 41598_2024_51427_MOESM2_ESM.xlsx-16_shMfn1_TMZ_Jensen_Enrichr-Unnamed_72
Caption: DMSO and shMfn1 TMZ cells, respectively, detected in three replicates per condition (Supplementary Dataset **S1**)  Supplementary Dataset S1
Genes (64): AAK1, ALB, ANXA1, ANXA5, AP1M1, ATIC, BMP1, CIAPIN1, CLTB, CORO7, CPE, CS, CTNNB1, CTTN, CYB5R3, EEF2, EHD1, EIF3L, EIF5, FARSB, FN1, FUCA1, GANAB, GNB1, H3-3A, HK2, HNRNPC, HNRNPK, HSP90AA1, HSP90AB1, HSPH1, IMPA1, IQGAP1, ITGB1, LDHB, LIF, MARCKSL1, MCAM, MLANA, MYH10, NCSTN, NUCB1, P4HB, PA2G4, PFKM, PICALM, PKM, PLEC, PPT1, PRDX2, PRDX6, RAB11B, RRM2, S100A11, SDF4, SFN, SIAE, SMPD1, SNF8, SNX5, SORT1, STIP1, TIMP1, TSNAX

Column: 41598_2024_51427_MOESM2_ESM.xlsx-16_shMfn1_TMZ_Jensen_Enrichr-Unnamed_73
Caption: DMSO and shMfn1 TMZ cells, respectively, detected in three replicates per condition (Supplementary Dataset **S1**)  Supplementary Dataset S1
Genes (67): AAK1, ACO2, ALB, ANXA5, ANXA6, AP2A1, BMP1, C1QBP, CA6, CALR, CALU, CANX, CD9, CDK2, COL1A1, COPG1, COPZ1, CPE, CTSA, CYB5R3, CYCS, DBNL, DCT, EEF2, EHD1, EIF2S1, ERAP1, FABP5, FARSB, FASN, FN1, FUS, GLOD4, GPI, GRB2, GSN, HEXB, HSPH1, IDH1, IGF2R, ITGB1, LIF, LTA4H, MAPK3, MCM2, MGAT5, NEO1, NPLOC4, PIN1, PPP1R7, PPP5C, PRDX2, PRDX4, PRDX5, RBM3, RCC2, RPL35A, SNF8, SNX6, SPTBN1, TBCA, TBCD, TF, TIMP1, VPS26B, YARS1, YWHAB

Column: 41598_2024_51427_MOESM2_ESM.xlsx-16_shMfn1_TMZ_Jensen_Enrichr-Unnamed_74
Caption: DMSO and shMfn1 TMZ cells, respectively, detected in three replicates per condition (Supplementary Dataset **S1**)  Supplementary Dataset S1
Genes (67): ACO2, AGRN, ANXA1, AP2B1, ATP5PO, BAX, CADM1, CALR, CANX, CCT6A, CLTC, CP, CPE, CTNNB1, CTSA, CUL4B, CYB5R3, DDB1, DNAJA2, DUSP3, DYNC1I2, EHD1, EHD3, EIF2S2, EIF5, EIF6, EPHX1, ETFB, FABP5, FAT1, FIS1, FUBP1, GALM, GLRX3, GNAS, GPC1, GPI, GSR, GUSB, HNRNPL, HSPA8, HYOU1, LDHA, MAPK3, MDH1, ME1, MSN, MYH9, OLA1, PA2G4, PRDX1, PRDX4, PRDX5, PSAP, PYGB, RAB10, RPS27, S100A11, SNCA, SORT1, SSBP1, TBCA, TIMP1, UBE2N, UCHL1, UGP2, YWHAZ

Column: 41598_2024_51427_MOESM2_ESM.xlsx-16_shMfn1_TMZ_Jensen_Enrichr-Unnamed_75
Caption: DMSO and shMfn1 TMZ cells, respectively, detected in three replicates per condition (Supplementary Dataset **S1**)  Supplementary Dataset S1
Genes (63): ANXA1, ANXA5, ARCN1, ARF1, ARHGAP1, ATIC, ATP6V1B2, CACYBP, CALU, CANT1, CIAPIN1, CLTC, COL1A1, COPE, COPG2, CORO7, CTSD, CYCS, EHD3, EHD4, EIF2S2, EIF6, FASN, FUBP1, FUS, GOT1, GRB2, GSPT1, GUSB, HEXA, HSPA2, HSPA8, IDH2, IGF2R, L1CAM, LAMC1, LDHA, LMAN2, MCAM, MSN, NCSTN, NPLOC4, P4HB, PHGDH, PICALM, PPP5C, PPT1, PRDX1, PRDX4, PSMA5, PTPN11, RHOA, RPL13, RPS26, RPS3, S100A10, SERPINH1, SLC25A5, SOD1, TBCA, TCEA1, TF, TPP1

Column: 41598_2024_51427_MOESM2_ESM.xlsx-16_shMfn1_TMZ_Jensen_Enrichr-Unnamed_76
Caption: DMSO and shMfn1 TMZ cells, respectively, detected in three replicates per condition (Supplementary Dataset **S1**)  Supplementary Dataset S1
Genes (61): AGA, AP2A1, ARHGAP1, CALR, CALU, CASP8, CLTB, COL1A1, COPG1, CPE, CTNNB1, CTSB, CTSD, DCTN2, EEF2, EHD1, EHD3, EIF4G1, ERC1, FUS, GAPDH, GNB2, GPI, GRB2, GSTM1, GSTM2, HNRNPF, HNRNPK, HSP90AB1, HSPA2, HSPH1, IGF2R, ITGB1, KTN1, LAMB1, LAMB2, LASP1, NAP1L1, NCSTN, NIT2, NME1, NMT1, PDLIM5, PRDX1, PRDX6, PSAP, PSMA6, RANGAP1, RDX, RPLP1, RPS25, RPS26, SERPINH1, SFN, SLC25A5, SNX1, SORT1, TF, TPI1, UBA1, YBX1

Column: 41598_2024_51427_MOESM2_ESM.xlsx-16_shMfn1_TMZ_Jensen_Enrichr-Unnamed_77
Caption: DMSO and shMfn1 TMZ cells, respectively, detected in three replicates per condition (Supplementary Dataset **S1**)  Supplementary Dataset S1
Genes (64): ACTL6A, AIFM1, AP2A2, ARCN1, ARF1, ATIC, CADM1, CANX, CLTB, CLTC, COL1A1, COPG1, COPZ1, CORO7, CTNNB1, CUL4A, CYB5R3, DNM1, EHD4, EIF3A, FLNB, FN1, FUBP1, GALK1, GALM, GNB1, GRB2, HMOX1, HNRNPD, HSP90AA1, HSPA4, HSPH1, HYOU1, ITPA, LRRFIP1, MATN2, MET, MSN, NES, NMT1, NPLOC4, NSFL1C, PICALM, PRDX6, PRKG1, PSMA1, RCC2, RDX, RPL18, RPLP0, RPS2, RPS28, SERPINH1, SFN, SNF8, SOD1, SORBS1, ST13, ST3GAL6, STRN3, TCN2, TF, YBX1, YWHAE

Column: 41598_2024_51427_MOESM2_ESM.xlsx-16_shMfn1_TMZ_Jensen_Enrichr-Unnamed_78
Caption: DMSO and shMfn1 TMZ cells, respectively, detected in three replicates per condition (Supplementary Dataset **S1**)  Supplementary Dataset S1
Genes (66): AACS, AKR1B10, ALDH2, ANXA5, APEX1, ARPC1A, CALR, CAPZB, CCT6A, CDC42, CLTC, COPE, CPE, CTSB, CXCL10, CYB5R3, DNM2, EHD3, EIF6, EPN2, FASN, FDPS, FKBP1A, GALM, GNAS, GNB2, GPI, H3-3A, H4C1, HNRNPC, HNRNPD, HNRNPK, HSPA1A, HSPA4, ITGB1, L1CAM, LIF, MANBA, MCAM, MSN, NEO1, NMT1, NONO, NRP2, OAF, PFAS, PLEC, PLTP, PRDX4, PRPF19, PSMC5, RPS23, RPS26, RSU1, SFN, SGSH, SLC25A4, SLC25A5, SNF8, SNX2, ST3GAL6, TBCA, TF, TPD52L2, TPP1, TPT1

Column: 41598_2024_51427_MOESM2_ESM.xlsx-16_shMfn1_TMZ_Jensen_Enrichr-Unnamed_79
Caption: DMSO and shMfn1 TMZ cells, respectively, detected in three replicates per condition (Supplementary Dataset **S1**)  Supplementary Dataset S1
Genes (62): AACS, ACTR3, ALB, ANXA1, AP2B1, APEX1, ARF1, ARPC2, ARPC4, CALR, CCT3, CD44, CLIC4, CLTB, COPZ1, CPE, CTTN, DNAJA1, DNM2, EFHD2, EHD4, FARSB, GALK1, GM2A, GNB1, GRB2, H3-3A, H4C1, HNRNPF, HSPA1A, IGF2R, LAMA5, LIF, LIMA1, LTA4H, MAP4, MCAM, MET, MSN, NMT1, NPLOC4, P4HB, PFAS, PFKL, PICALM, PKLR, PPP1CA, PPP5C, PRDX1, PRDX4, RAB10, RPS27, RSU1, SMPD1, SNF8, SNX5, ST3GAL6, TCP1, TF, XPO1, YKT6, YWHAE

Column: 41598_2024_51427_MOESM2_ESM.xlsx-16_shMfn1_TMZ_Jensen_Enrichr-Unnamed_80
Caption: DMSO and shMfn1 TMZ cells, respectively, detected in three replicates per condition (Supplementary Dataset **S1**)  Supplementary Dataset S1
Genes (57): ALB, ANXA2, AP1G1, AP2A1, APEX1, ARPC5, ATIC, CANX, CAPZB, CASP3, CCT3, CCT5, CLIC4, CLTC, CORO7, DNAJA1, EIF5B, EIF6, ENG, GAPDH, GDI1, GGH, GNB1, GNB2, GOT2, GPI, GRB2, HNRNPD, HNRNPK, IGF2R, IMPA1, ITGB1, ITPA, LMNB1, LRRFIP1, LTA4H, MDH1, NAGA, NIT2, P4HB, PA2G4, PRDX1, PSMB4, RCN1, RDX, RPL12, RPS20, RPS27, RSU1, SERPINB6, SERPINH1, SNX5, SOD1, ST3GAL1, TCN2, TF, TKT

Column: 41598_2024_51427_MOESM2_ESM.xlsx-16_shMfn1_TMZ_Jensen_Enrichr-Unnamed_81
Caption: DMSO and shMfn1 TMZ cells, respectively, detected in three replicates per condition (Supplementary Dataset **S1**)  Supplementary Dataset S1
Genes (58): ADSL, ALB, AP1G1, AP2A2, ARPC1A, ATP6V1C1, CANX, CD44, CDK2, CDV3, CLTC, COPE, DDB1, DLD, EHD3, ERC1, ERP44, FKBP1A, GAA, GNAS, GNB1, GOT1, HMOX1, HNRNPC, HNRNPF, HSP90AB1, HSPA2, HSPE1, HYAL1, HYOU1, L1CAM, LAMA4, LASP1, LDLR, LGMN, LTA4H, MAN2B2, NIT2, NMT1, NPLOC4, NPM1, NUDC, PAFAH1B1, PSMB5, PSMC6, PYGB, RAB11B, RDX, RPLP0, RPS23, S100A11, SERPINH1, SNF8, ST3GAL1, STX12, TIMP1, TIMP2, YWHAE

Column: 41598_2024_51427_MOESM2_ESM.xlsx-16_shMfn1_TMZ_Jensen_Enrichr-Unnamed_82
Caption: DMSO and shMfn1 TMZ cells, respectively, detected in three replicates per condition (Supplementary Dataset **S1**)  Supplementary Dataset S1
Genes (58): AAK1, ANXA1, ARHGAP1, CALU, CANT1, CASP8, CDK2, CLIC1, CP, CTNNB1, DUSP3, EHD1, EIF2S1, EIF6, ENG, FARSB, FUS, GART, GMDS, GNB2, GPI, HINT1, HMGB1, HMOX1, HNRNPC, LGALS3BP, LIF, NES, NPC2, NPLOC4, NUCB1, OLA1, PA2G4, PAICS, PICALM, PRDX6, PSMA5, PSMC3, PYGM, QSOX1, RAB7A, RCC2, RPL11, RPL27A, RPS21, S100A10, S100A11, SFN, SMPD1, SNX12, SPTBN1, ST3GAL1, TCP1, TF, TIMP1, UBE2N, VAT1, WDR1

Column: 41598_2024_51427_MOESM2_ESM.xlsx-16_shMfn1_TMZ_Jensen_Enrichr-Unnamed_83
Caption: DMSO and shMfn1 TMZ cells, respectively, detected in three replicates per condition (Supplementary Dataset **S1**)  Supplementary Dataset S1
Genes (56): ANXA1, ANXA2, ANXA6, ARF1, ATIC, ATP6V1B2, BAX, CALR, CAPRIN1, CLTB, COL1A1, COL5A1, CPE, CYB5A, CYCS, DBI, DNM1L, EHD3, EHD4, FARSB, FRRS1, FUBP1, GAPDH, GLRX3, GM2A, GNB1, GPI, GSS, GSTM2, HDAC2, HSPA4, ITGB1, L1CAM, MSN, NAPA, PAFAH1B2, PAPLN, PPT1, PRDX6, PSMA6, PSMB3, PSMC4, QDPR, RAB10, RBM3, RPS23, S100A10, S100A11, SDF2, SFN, SNX6, SOD1, SPTAN1, ST3GAL6, YBX1, YWHAB

Column: 41598_2024_51427_MOESM2_ESM.xlsx-16_shMfn1_TMZ_Jensen_Enrichr-Unnamed_84
Caption: DMSO and shMfn1 TMZ cells, respectively, detected in three replicates per condition (Supplementary Dataset **S1**)  Supplementary Dataset S1
Genes (59): ANXA4, AP2A1, ARHGAP1, ATP6AP1, CADM1, CASP3, CD44, CDK2, COPS5, CPE, CS, CTNNB1, CTSD, DNM1L, ECM1, EHD1, ELAVL1, ENG, FIS1, GPI, GRB2, GSTM2, GSTP1, HNRNPD, HSP90AB1, IDH1, IGF2R, L1CAM, LYPLA2, MTPN, MYH7B, NES, NIT2, OLA1, PEPD, PFAS, PPP5C, PRDX6, PRELP, PSMA3, PSMB1, PYGB, RAB11B, RAB7A, RAC1, RPL27A, RPLP1, RPS20, RSU1, S100A10, ST3GAL6, TF, TPI1, TXNRD1, TYRP1, UCHL1, VAPA, XPO1, YWHAE

Column: 41598_2024_51427_MOESM2_ESM.xlsx-16_shMfn1_TMZ_Jensen_Enrichr-Unnamed_85
Caption: DMSO and shMfn1 TMZ cells, respectively, detected in three replicates per condition (Supplementary Dataset **S1**)  Supplementary Dataset S1
Genes (55): AACS, ACTL6A, AHCY, ANXA5, AP2A2, ARF1, ARPC1B, ARPC2, ASAH1, BAX, C1QBP, CADM1, CALR, CALU, CASP8, CLIC4, COL1A1, COPE, COPG2, CTPS1, CTSB, CTSZ, CXCL10, DAZAP1, EHD3, EIF2S1, ELAVL1, ERC1, FIS1, FLNA, GLB1, GRB2, GSR, GSTM2, GUSB, ITGB1, LGALS3BP, LMNB1, LTA4H, MANF, ME1, MVP, NUDC, OLA1, PPP5C, PPT1, PSMA1, PSMC1, PTPN11, RPS20, RSU1, SF3B4, SLC3A2, ST13, THBS1

Column: 41598_2024_51427_MOESM2_ESM.xlsx-16_shMfn1_TMZ_Jensen_Enrichr-Unnamed_86
Caption: DMSO and shMfn1 TMZ cells, respectively, detected in three replicates per condition (Supplementary Dataset **S1**)  Supplementary Dataset S1
Genes (58): AHNAK, AKR1B1, ANXA1, ANXA5, APEX1, ARF1, ARPC3, ATP1A1, BAX, CADM1, CALR, CKAP5, CLTC, COL1A1, CS, CTSD, DCTN2, DDB1, EHD3, EHD4, EIF5, FH, FUCA1, GOT2, GRB2, HDGF, HNRNPC, HSP90AA1, HSP90AB1, HSPD1, IGF2R, IMPA1, LTA4H, MAPK1, MCAM, ME1, NES, OAF, PGM2, PICALM, PSMC2, RAC1, RBM3, RHOA, RPLP0, RPLP1, SORT1, SPTAN1, ST13, ST3GAL1, STX12, TBCA, TF, THBS1, TIMP2, UCHL1, XRCC5, YWHAE

Column: 41598_2024_51427_MOESM2_ESM.xlsx-16_shMfn1_TMZ_Jensen_Enrichr-Unnamed_87
Caption: DMSO and shMfn1 TMZ cells, respectively, detected in three replicates per condition (Supplementary Dataset **S1**)  Supplementary Dataset S1
Genes (57): AIMP1, ANXA1, ARPC2, CA6, CALR, CASP8, CLTB, CLTC, COPG1, COPZ1, CST3, CTSB, CXCL10, DBNL, DNM2, ECM1, EIF2S2, ERC1, FARSB, FLNB, FUCA1, GNB1, GNB2, GNPDA1, H3-3A, HNRNPK, HSP90AB1, HSPD1, HYOU1, IDE, IDH2, ITGB1, LASP1, MCAM, NEO1, NES, PHGDH, PMM2, PPP5C, PSMA5, PSMA7, RHOA, RPL12, RPLP0, RPS20, S100A11, SF3B2, SRI, ST13, ST3GAL1, TCP1, TIMP1, TPP1, VPS4A, XPO1, YWHAB, YWHAG

Column: 41598_2024_51427_MOESM2_ESM.xlsx-16_shMfn1_TMZ_Jensen_Enrichr-Unnamed_88
Caption: DMSO and shMfn1 TMZ cells, respectively, detected in three replicates per condition (Supplementary Dataset **S1**)  Supplementary Dataset S1
Genes (58): ABI1, ACP1, AKR1B1, ANXA2, ANXA5, AP2A1, ARF1, ARPC1A, ARPC2, ATIC, CASP8, CCT8, CLIC4, CLTC, COPE, COPG2, CXCL10, DDB1, DUSP3, EEF2, EIF5, ENAH, ERAP1, ERC1, FUCA1, GANAB, GNAI2, GNPDA2, GPNMB, GSTP1, H3-3A, HEXB, HSP90AA1, MAN2B1, NPLOC4, PGLS, PGM2, PMM2, PRCP, PRKG1, PRPF19, PSMA6, PTS, QSOX1, RAB1B, RAC1, RDX, RPS21, RPS23, RPS26, S100A10, S100A11, SERBP1, TCN2, TF, TKT, TPT1, YWHAE

Column: 41598_2024_51427_MOESM2_ESM.xlsx-16_shMfn1_TMZ_Jensen_Enrichr-Unnamed_89
Caption: DMSO and shMfn1 TMZ cells, respectively, detected in three replicates per condition (Supplementary Dataset **S1**)  Supplementary Dataset S1
Genes (56): AAK1, ADRM1, AGA, AHSA1, ANXA1, AP2A2, ARPC3, BMP1, CAPZB, CDC42, CDK2, CLTB, CTSB, CXCL1, DLD, DNM1L, EIF4G1, ERC1, FAT1, FN1, GLB1, GPI, GSTM2, GUSB, H3-3A, HEXA, HNRNPK, HSP90AA1, HSP90AB1, HSPE1, LRRFIP1, MAD2L1, MANBA, MLANA, P4HB, PFKL, PFKM, PGLS, PMM2, PPP3CA, PPT2, PRELP, PSMA4, PSMA5, PSMB6, RAC1, RAP2B, RDX, RPL12, RPS15A, S100A10, SNF8, STRN3, TF, WDR1, YWHAZ

Column: 41598_2024_51427_MOESM2_ESM.xlsx-16_shMfn1_TMZ_Jensen_Enrichr-Unnamed_90
Caption: DMSO and shMfn1 TMZ cells, respectively, detected in three replicates per condition (Supplementary Dataset **S1**)  Supplementary Dataset S1
Genes (57): ACP1, ALB, ANXA1, APEX1, ATIC, BMP1, CADM1, CALR, CAPRIN1, CDC42, CLTC, CST3, CTNNB1, CTSZ, CTTN, DUSP3, ECM1, EFHD2, EIF3G, EIF6, EPHX1, FN1, GART, GPC1, GSTM2, H3-3A, HK2, HMGB1, HSP90AA1, LGMN, MANBA, MAPK9, MARCKS, MGAT5, NAPG, NEO1, NPLOC4, NUCB1, PA2G4, PDLIM5, PGLS, PKM, PSMA6, RAC1, RANGAP1, RDX, RHOA, RPLP1, RPS23, SDF2, SNF8, SOD1, SRRT, SYNCRIP, TCP1, TPI1, YWHAB

Column: 41598_2024_51427_MOESM2_ESM.xlsx-16_shMfn1_TMZ_Jensen_Enrichr-Unnamed_91
Caption: DMSO and shMfn1 TMZ cells, respectively, detected in three replicates per condition (Supplementary Dataset **S1**)  Supplementary Dataset S1
Genes (53): ACTL6A, ALB, ANXA1, ANXA2, ARPC1A, CADM1, CCT3, CDK2, CKAP5, CLTB, CLTC, COL1A1, COPG1, CST3, CTSD, DAZAP1, DBNL, DYNLRB1, EIF3L, ERC1, FN1, GANAB, GNAS, GNB1, GPC1, GRB2, HEXB, HINT1, HK1, HSPA2, IMPA1, ITGB1, L1CAM, LMNA, LMNB1, MAPK3, NEO1, NME1, NRAS, PAFAH1B2, PFKL, PLIN3, PSMA4, PSMB6, RAC1, RDX, RPLP1, SNF8, SPTAN1, ST13, TCN2, TCP1, TPI1

Column: 41598_2024_51427_MOESM2_ESM.xlsx-16_shMfn1_TMZ_Jensen_Enrichr-Unnamed_92
Caption: DMSO and shMfn1 TMZ cells, respectively, detected in three replicates per condition (Supplementary Dataset **S1**)  Supplementary Dataset S1
Genes (56): ACTL6A, AIMP1, AKR1B1, ANXA5, AP2A1, ARF1, ATP6AP1, CANX, CASP8, CDK2, CLIC1, CLTB, COPE, CTNNB1, DYNC1H1, EIF5B, EIF6, FASN, FAT1, FN1, FUCA1, GART, GLOD4, GLRX3, GNAS, GNB2, GPC1, HEXA, HIBADH, L1CAM, LMAN2, LRRFIP1, MFGE8, MLANA, PA2G4, PAFAH1B1, PDCD6IP, PFKM, PGM1, PRDX6, PRKG1, PSMA1, PSMB7, PUF60, PURA, RAN, RPLP0, RPS3, SNF8, SPTAN1, ST13, STRAP, TIMP1, UCHL1, VBP1, YWHAZ

Column: 41598_2024_51427_MOESM2_ESM.xlsx-16_shMfn1_TMZ_Jensen_Enrichr-Unnamed_93
Caption: DMSO and shMfn1 TMZ cells, respectively, detected in three replicates per condition (Supplementary Dataset **S1**)  Supplementary Dataset S1
Genes (53): AAK1, AKR1B1, ALB, ANXA2, AP1G1, AP2A1, AP2A2, AP2S1, APEX1, ATXN10, CACYBP, CASP3, CCL5, CCT6A, CDV3, CLIC1, COL1A1, COPZ1, CP, CTSZ, DNAJA2, DUSP3, DYNLL1, ENG, EPN2, FLNA, FLNB, FUCA1, GAA, HSP90AB1, IGF2R, LMNB1, MAN2B1, MARCKSL1, MCAM, MET, MYH9, NMT1, NUDC, OAF, PA2G4, PAFAH1B2, PGM1, PPT1, PSMB3, PSMB5, SLC25A5, SNF8, TCN2, TPT1, XPO1, YBX1, YWHAG

Column: 41598_2024_51427_MOESM2_ESM.xlsx-16_shMfn1_TMZ_Jensen_Enrichr-Unnamed_94
Caption: DMSO and shMfn1 TMZ cells, respectively, detected in three replicates per condition (Supplementary Dataset **S1**)  Supplementary Dataset S1
Genes (54): AGA, ALB, ANXA1, ANXA6, AP2A2, ATP6AP2, CALR, CD44, CLTC, CP, CS, CTSB, CYCS, DNAJC9, DUSP3, DYNLL2, EEF1G, EIF5B, ENG, FASN, FLNB, GAPDH, GNAS, GSN, HEXB, HK2, HNRNPD, IDE, KTN1, LGMN, MAPK1, MCAM, NAA25, NUDC, PA2G4, PMM2, PPT1, PRDX6, PRPF19, PSMA4, PSMB2, RANGAP1, RAP2B, SERPINB6, SF3B4, SPP1, SPTAN1, TCEA1, TCP1, TF, TIMP2, TUBA1C, YKT6, YWHAG

Column: 41598_2024_51427_MOESM2_ESM.xlsx-16_shMfn1_TMZ_Jensen_Enrichr-Unnamed_95
Caption: DMSO and shMfn1 TMZ cells, respectively, detected in three replicates per condition (Supplementary Dataset **S1**)  Supplementary Dataset S1
Genes (53): ACTR1A, AHNAK, ANXA1, ANXA2, ANXA5, AP1G1, ATP6V1B2, CDV3, CLTB, COPS8, COPZ1, CP, CPE, CS, CTSB, DDB1, DNM1, DUSP3, DYNLRB1, ELAVL1, FH, FLNB, GLRX3, GRB2, H3-3A, HEXA, HK1, HNRNPC, HSP90AA1, LCP1, LDLR, MAPK1, MDH1, MET, NMT1, NUCB1, PAFAH1B1, PDLIM5, PKM, PLIN3, PMM2, PPP5C, PPT1, PRDX6, PRPF19, PSMB3, QSOX1, RPS4X, SDF4, SIAE, SNCA, VAPA, YWHAH

Column: 41598_2024_51427_MOESM2_ESM.xlsx-16_shMfn1_TMZ_Jensen_Enrichr-Unnamed_96
Caption: DMSO and shMfn1 TMZ cells, respectively, detected in three replicates per condition (Supplementary Dataset **S1**)  Supplementary Dataset S1
Genes (55): ACTR3, ADSL, AKR1A1, ANXA1, ANXA4, ANXA5, AP2A1, AP2A2, ATP6AP1, CAPRIN1, CD44, CDV3, CS, CTSZ, CTTN, CYB5A, CYCS, DNM2, DYNC1H1, EIF3A, EIF3B, EIF4E, EIF5, ERC1, GAPDH, GRB2, H3-3A, H4C1, HINT1, HNRNPD, HNRNPL, HSPA1A, ITPA, LDLR, MAN2B1, MCM3, PDLIM5, PIN1, PLIN3, PPP1R7, PRDX6, PSMA5, PTPN11, RAB7A, RDX, RPL10, RPS4X, SERPINB6, SF3B2, SMPD1, SYNCRIP, TIMP1, TKT, XPO1, YKT6

Column: 41598_2024_51427_MOESM2_ESM.xlsx-16_shMfn1_TMZ_Jensen_Enrichr-Unnamed_97
Caption: DMSO and shMfn1 TMZ cells, respectively, detected in three replicates per condition (Supplementary Dataset **S1**)  Supplementary Dataset S1
Genes (49): ACTL6A, AKR1A1, ANXA1, ANXA5, ANXA6, AP2A2, CALR, CASP8, CLTC, COL1A1, CTSD, CTTN, DCXR, DDB1, DLD, DYNLRB1, EEF1D, EHD1, ENG, FAT1, FN1, GSTP1, HNRNPC, HNRNPK, HNRNPL, LAMB2, LGMN, LYPLA2, MAD2L1, MET, NAP1L1, NAPA, PFAS, PLIN3, PRMT1, PSMA6, RAC1, RDX, RHOA, RPL13, RPS20, RPS23, SNCA, SORT1, SYNCRIP, TPI1, TPP1, UCHL1, XPO1

Column: 41598_2024_51427_MOESM2_ESM.xlsx-16_shMfn1_TMZ_Jensen_Enrichr-Unnamed_98
Caption: DMSO and shMfn1 TMZ cells, respectively, detected in three replicates per condition (Supplementary Dataset **S1**)  Supplementary Dataset S1
Genes (52): ACTL6A, AP1G1, ARCN1, ATP6AP1, ATP6AP2, CALR, CANX, CASP8, COPZ1, CS, CTPS1, DDB1, DNM1L, EHD1, ERAP1, FARSB, FLNB, FN1, GAPDH, GART, GPS1, GSTO1, HDAC2, HNRNPK, HYAL1, ITGB1, ITPA, LGALS3BP, MAPK3, NAA15, NME1, NPLOC4, NUDC, PAFAH1B2, PICALM, PLIN3, PPP3CA, PSMA3, PSMA5, QSOX1, RAB7A, RAC1, RPL12, RPL35A, SLC3A2, SNF8, SNX12, SORBS1, SORT1, SPTAN1, XPO1, ZYX

Column: 41598_2024_51427_MOESM2_ESM.xlsx-16_shMfn1_TMZ_Jensen_Enrichr-Unnamed_99
Caption: DMSO and shMfn1 TMZ cells, respectively, detected in three replicates per condition (Supplementary Dataset **S1**)  Supplementary Dataset S1
Genes (49): ADAMTS1, ADRM1, AGA, AKR1A1, AKR1B1, ANXA1, ASS1, CACYBP, CASP3, CD44, CD9, DBNL, DCXR, DNAJA1, DNM2, EHD4, GAA, GPI, HNRNPK, HNRNPL, HYOU1, ITGB1, KTN1, LAMB1, LGMN, MYH9, NAGA, NAPA, NIT2, NPM1, PA2G4, PAFAH1B1, PAFAH1B2, PGM1, PSMA4, PSMA5, PSMA6, PSMB6, PTS, RAB7A, RAC1, RANGAP1, RHOA, ROCK2, SNF8, SRRT, SYNCRIP, VBP1, YWHAE

Column: 41598_2024_51427_MOESM2_ESM.xlsx-16_shMfn1_TMZ_Jensen_Enrichr-Unnamed_100
Caption: DMSO and shMfn1 TMZ cells, respectively, detected in three replicates per condition (Supplementary Dataset **S1**)  Supplementary Dataset S1
Genes (51): ABHD14B, ALDOA, ANGPT2, ANXA1, ANXA6, AP1G1, AP2A1, AP2B1, APEX1, APRT, ATP6AP2, BAX, CKAP5, CP, CTSB, CTTN, DBNL, ECM1, EHD1, EHD4, EIF6, ENG, FARSB, GALK1, GPI, GRB2, GSTP1, HSPD1, KTN1, LGALS3BP, MTPN, NME1, PA2G4, PPP1CA, PSMA1, PSMA3, PSMA6, PSMB6, PSMB7, PYGB, RAB7A, RPS3A, SF3B4, SIAE, SORD, STX12, TIMP1, TUBB4B, UCHL1, VAPA, VBP1

Column: 41598_2024_51427_MOESM2_ESM.xlsx-16_shMfn1_TMZ_Jensen_Enrichr-Unnamed_101
Caption: DMSO and shMfn1 TMZ cells, respectively, detected in three replicates per condition (Supplementary Dataset **S1**)  Supplementary Dataset S1
Genes (46): AHNAK, ANXA2, ANXA5, ARF1, ASAH1, ASS1, ATP6AP1, CALR, CDC42, COPZ1, CP, CTPS1, CTSD, DDB1, DNAJA2, DNM1L, EFHD2, EHD3, EIF6, GLB1, GPI, HMGB1, HSP90AA1, MAPRE1, MVP, MYH9, NAPA, OAF, PRDX6, PSMA4, PSMA6, PSMB4, PSMB7, RAP2B, RPL18, RPS3A, SF3B4, SMPD1, SOD1, SOD3, STX12, TCN2, TINAGL1, TXNRD1, VAPA, XPO1

Column: 41598_2024_51427_MOESM2_ESM.xlsx-16_shMfn1_TMZ_Jensen_Enrichr-Unnamed_102
Caption: DMSO and shMfn1 TMZ cells, respectively, detected in three replicates per condition (Supplementary Dataset **S1**)  Supplementary Dataset S1
Genes (48): AHNAK, AHSA1, AKR1A1, ANXA1, ANXA2, ANXA6, AP2A2, CLIC4, COL1A1, CORO7, CTSD, CTTN, FASN, FH, FKBP1A, GPNMB, GSTP1, HEXB, HNRNPC, HNRNPK, IMPA1, LAMA5, LCP1, MTPN, NRP2, NUCB1, PLEC, PRDX6, PSMA1, PSMA4, PSMA5, PSMA6, PSMB3, PSMB4, PYGB, RAC1, RHOA, RPLP1, RPS3A, SERPINB6, SOD1, SRSF1, TCN2, TCP1, TXNL1, YKT6, YWHAG, ZYX

Column: 41598_2024_51427_MOESM2_ESM.xlsx-16_shMfn1_TMZ_Jensen_Enrichr-Unnamed_103
Caption: DMSO and shMfn1 TMZ cells, respectively, detected in three replicates per condition (Supplementary Dataset **S1**)  Supplementary Dataset S1
Genes (50): ABHD14B, ABI1, AGRN, AHCY, ARF1, ARPC1A, CANX, CCL5, CD9, COL1A1, CS, CTSZ, DNM1L, EHD4, EIF5A, ENAH, FARSB, FASN, FAT1, FKBP1A, GAA, GALNS, GRN, GSR, HSP90AB1, LAMA4, NMT1, P4HB, PHGDH, PKM, PLIN3, PSMA1, PSMA2, PSMA4, PSMA6, PSMB1, PSMB5, QSOX1, RAB1A, RANGAP1, RENBP, RPLP0, SF3B1, SGSH, SLC25A5, STUB1, THBS1, TPI1, VPS4A, YWHAG

Column: 41598_2024_51427_MOESM2_ESM.xlsx-16_shMfn1_TMZ_Jensen_Enrichr-Unnamed_104
Caption: DMSO and shMfn1 TMZ cells, respectively, detected in three replicates per condition (Supplementary Dataset **S1**)  Supplementary Dataset S1
Genes (45): AHNAK, ANXA2, ATXN10, BAX, CCT3, CKAP5, CLTC, COPZ1, CRIP2, CS, CTPS1, CTSB, CTSD, DCTN2, DLD, EIF6, FAT1, FLNA, GALC, GM2A, GPC1, HMGB2, HNRNPD, HNRNPL, MFGE8, NRP2, P4HB, PPT1, PSMA1, PSMA2, PSMA3, PSMA4, PSMA7, PSMB2, RAC1, RPLP1, SCLY, SF3A1, SF3B2, SOD2, TCP1, TKT, TYRP1, VIM, WDR1

Column: 41598_2024_51427_MOESM2_ESM.xlsx-16_shMfn1_TMZ_Jensen_Enrichr-Unnamed_105
Caption: DMSO and shMfn1 TMZ cells, respectively, detected in three replicates per condition (Supplementary Dataset **S1**)  Supplementary Dataset S1
Genes (47): AGRN, AHNAK, AKR1B1, ALDOC, CAPG, CCT2, CLIC4, CLTB, CTSB, CXCL1, DLD, EHD1, EIF5A, EPN2, GART, GDI1, GLB1, HNRNPC, HNRNPD, HNRNPH1, HNRNPL, HYAL1, LMAN2, MAPRE1, MDH2, PFKM, PGAM1, PKM, PPP1CA, PPT1, PRELP, PSMA2, PSMA4, PSMB3, PTS, RPL13, RPLP0, RPS3A, SERPINB6, SLC3A2, SRI, TCN2, TIMP1, TYRP1, VIM, YWHAH, YWHAZ

Column: 41598_2024_51427_MOESM2_ESM.xlsx-16_shMfn1_TMZ_Jensen_Enrichr-Unnamed_106
Caption: DMSO and shMfn1 TMZ cells, respectively, detected in three replicates per condition (Supplementary Dataset **S1**)  Supplementary Dataset S1
Genes (46): AGRN, ANXA5, AP1G1, ATP1A1, CANX, CD44, CDC42, CDV3, CLTC, CST6, CXCL1, DBNL, DNM1L, EHD1, FASN, FLNB, GART, GDI1, GSS, GSTP1, HMGB1, HNRNPD, HNRNPH1, HNRNPK, HSD17B4, HSP90AA1, HYOU1, ITPA, MET, NAPG, NME1, NUDC, PAFAH1B1, PAFAH1B2, PFAS, PPP1R7, PSMA1, PSMA3, RANGAP1, RHOA, RPLP0, SLC3A2, SOD1, SPP1, TCP1, TKT

Column: 41598_2024_51427_MOESM2_ESM.xlsx-16_shMfn1_TMZ_Jensen_Enrichr-Unnamed_107
Caption: DMSO and shMfn1 TMZ cells, respectively, detected in three replicates per condition (Supplementary Dataset **S1**)  Supplementary Dataset S1
Genes (44): ALDOA, ANXA1, APEX1, ARCN1, ARPC1A, ARPC1B, ATIC, CANX, CASP8, CLTB, CTSD, DBNL, DNM2, DUSP3, EHD4, ENG, EPN2, FAT1, FLNC, GNAI2, GPC1, HNRNPK, HSP90AA1, HYOU1, IDE, LDLR, LGMN, MAPK9, PAFAH1B2, PFKP, PPM1F, PPT2, PSMA1, PSMA2, PSMB1, PSMB6, RENBP, RHOA, RPL12, SH3BGRL, SLC25A4, SMPD1, SNRPA1, STRAP

Column: 41598_2024_51427_MOESM2_ESM.xlsx-16_shMfn1_TMZ_Jensen_Enrichr-Unnamed_108
Caption: DMSO and shMfn1 TMZ cells, respectively, detected in three replicates per condition (Supplementary Dataset **S1**)  Supplementary Dataset S1
Genes (44): AGA, ANXA1, ANXA6, AP2S1, ATP6AP1, C1QBP, CD44, CKAP5, CLTB, CLTC, CTNNB1, DBNL, DLD, EEF1D, EEF1G, EHD4, EIF6, FARSB, FLNA, HADHB, HMGB1, HNRNPC, HNRNPH1, IMPA1, KTN1, MAPK3, MYH9, NAPG, NME1, NRAS, PABPC1, PAFAH1B1, PDLIM1, PFAS, PPT1, PPT2, RAB7A, RAN, RPS2, SF3B4, SNRPA1, SRRT, STRN3, YWHAG

Column: 41598_2024_51427_MOESM2_ESM.xlsx-16_shMfn1_TMZ_Jensen_Enrichr-Unnamed_109
Caption: DMSO and shMfn1 TMZ cells, respectively, detected in three replicates per condition (Supplementary Dataset **S1**)  Supplementary Dataset S1
Genes (42): AGA, AKR1B1, ANXA1, ANXA2, ARPC1A, ATIC, BAX, CASP3, CDC42, COPZ1, CTSB, DNAJC9, DNM2, EIF6, ENG, FH, GAPDH, GNAI2, GPI, GSN, HNRNPC, HNRNPD, LAMC1, LGMN, LIMA1, MCM3, MLANA, NAPA, PABPC1, PDCD6IP, PKM, PSMB6, PSMC5, RAP2B, RPL13, RPS27A, SDF4, SIAE, TCN2, TIMP1, TKT, TPI1

Column: 41598_2024_51427_MOESM2_ESM.xlsx-16_shMfn1_TMZ_Jensen_Enrichr-Unnamed_110
Caption: DMSO and shMfn1 TMZ cells, respectively, detected in three replicates per condition (Supplementary Dataset **S1**)  Supplementary Dataset S1
Genes (42): AHNAK, ANXA2, AP2A1, CCL5, CD44, CIAPIN1, CLTB, CST3, DCT, DLD, EEF1D, EIF4E, FASN, FLNB, GAA, GAPDH, GPI, HSPE1, HYAL1, HYOU1, IMPA1, LCP1, LDLR, LGMN, LIMA1, MYH9, NUDC, PSMB7, PSMC6, PUF60, PYGB, RAC1, RAP2B, SERPINB6, SF3B2, SF3B4, SIAE, STX12, TCN2, TIMP2, TPI1, YWHAH

Column: 41598_2024_51427_MOESM2_ESM.xlsx-16_shMfn1_TMZ_Jensen_Enrichr-Unnamed_111
Caption: DMSO and shMfn1 TMZ cells, respectively, detected in three replicates per condition (Supplementary Dataset **S1**)  Supplementary Dataset S1
Genes (45): ACTL6A, AGA, AGT, AHNAK, ALDOC, AP2A1, ARF1, ATP6V1B2, BLVRA, COPZ1, CTNNA1, CTTN, DUSP3, EIF3A, ENG, FASN, FAT1, FH, FLNA, GAPDH, GPI, GUSB, HMGB1, HSP90AA1, LAMB2, MYH9, PPT2, PSMA3, PSMB5, PSMC3, PURA, PYGB, RPL10, RPL18, SDF4, SF3B2, SF3B3, SF3B4, SLC3A2, SMPD1, SORT1, SPP1, TIMP1, VBP1, YWHAZ
